Paper: PMC7410833
Source: Rummagene, which extracts columns of genes from supplementary tables. Genes are given as human symbols even where the study used another organism, and not in the table's order.

Column: 41586_2020_2077_MOESM4_ESM.xlsx-eCLIP-RBP; 41586_2020_2077_MOESM10_ESM.xlsx-Released-RBP; 41586_2020_2077_MOESM6_ESM.xlsx-223_High-quality_datasets-Unnamed_2
Caption: binding and function of the human RBP repertoire, we used five assays to produce 1,**2**  Supplementary Data 2 ENCODE accession identifiers of datasets used. Tabs contain accession identifiers (for the ENCODE Data Coordination Center, https://www.encodeproject.org/) for all datasets generated in this study
Genes (150): AARS1, AATF, ABCF1, AGGF1, AKAP1, AKAP8L, APOBEC3C, AQR, BCCIP, BCLAF1, BUD13, CDC40, CPEB4, CPSF6, CSTF2, CSTF2T, DDX21, DDX24, DDX3X, DDX42, DDX51, DDX52, DDX55, DDX59, DDX6, DGCR8, DHX30, DKC1, DROSHA, EFTUD2, EIF3D, EIF3G, EIF3H, EIF4G2, EWSR1, EXOSC5, FAM120A, FASTKD2, FASTKD4, FKBP4, FMR1, FTO, FUBP3, FUS, FXR1, FXR2, G3BP1, GEMIN5, GNL3, GPKOW, GRSF1, GRWD1, GTF2F1, HLTF, HNRNPA1, HNRNPC, HNRNPK, HNRNPL, HNRNPM, HNRNPU, HNRNPUL1, IGF2BP1, IGF2BP2, IGF2BP3, ILF3, KHDRBS1, KHSRP, LARP4, LARP7, LIN28B, LSM11, MATR3, METAP2, MTPAP, NCBP2, NIP7, NIPBL, NKRF, NOL12, NOLC1, NONO, NPM1, NSUN2, PABPC4, PABPN1, PCBP1, PCBP2, PHF6, POLR2G, PPIG, PPIL4, PRPF4, PRPF8, PTBP1, PUM1, PUM2, PUS1, QKI, RBFOX2, RBM15, RBM22, RBM5, RO60, RPS11, RPS3, SAFB, SAFB2, SBDS, SDAD1, SERBP1, SF3A3, SF3B1, SF3B4, SFPQ, SLBP, SLTM, SMNDC1, SND1, SRSF1, SRSF7, SRSF9, SSB, STAU2, SUB1, SUGP2, SUPV3L1, TAF15, TARDBP, TIA1, TIAL1, TRA2A, U2AF1, U2AF2, UCHL5, UPF1, UTP18, UTP3, WDR3, WDR43, WRN, XPO5, XRCC6, XRN2, YBX3, YWHAG, ZC3H11A, ZC3H8, ZNF622, ZNF800, ZRANB2

Column: 41586_2020_2077_MOESM4_ESM.xlsx-KD-RNA-seq-RBP
Genes (263): AARS1, AATF, ABCF1, ACO1, ADAR, AGGF1, AGO1, AKAP1, AKAP8, AKAP8L, APOBEC3C, AQR, ASCC1, ATP5F1C, AUH, BCCIP, BCLAF1, BOP1, BUD13, CALR, CCAR1, CCAR2, CCDC124, CDC40, CEBPZ, CELF1, CIRBP, CKAP4, CNOT7, CPEB4, CPSF6, CPSF7, CSTF2, CSTF2T, DAZAP1, DDX1, DDX19B, DDX21, DDX24, DDX27, DDX28, DDX3X, DDX47, DDX5, DDX51, DDX52, DDX55, DDX59, DDX6, DHX30, DKC1, DNAJC2, DNAJC21, DROSHA, EEF2, EFTUD2, EIF2S1, EIF2S2, EIF3A, EIF3D, EIF3G, EIF3H, EIF4A3, EIF4B, EIF4G1, EIF4G2, ESF1, ETF1, EWSR1, EXOSC5, EXOSC9, FAM120A, FASTKD1, FASTKD2, FASTKD4, FIP1L1, FKBP4, FMR1, FTO, FUBP3, FUS, FXR1, FXR2, G3BP1, G3BP2, GEMIN5, GLRX3, GPKOW, GRSF1, GRWD1, GTF2F1, HDGF, HLTF, HNRNPA0, HNRNPA1, HNRNPA2B1, HNRNPAB, HNRNPC, HNRNPD, HNRNPF, HNRNPH1, HNRNPK, HNRNPL, HNRNPLL, HNRNPM, HNRNPU, HNRNPUL1, HSPD1, IGF2BP1, IGF2BP2, IGF2BP3, ILF2, ILF3, KHDRBS1, KHSRP, KIF1C, KRR1, LARP4, LARP7, LIN28B, LSM11, MAGOH, MAK16, MARK2, MATR3, MBNL1, METAP2, MSI2, MTPAP, NAA15, NCBP2, NELFE, NFX1, NIP7, NKRF, NOL12, NOLC1, NONO, NPM1, NSUN2, NUFIP2, NUP35, NUSAP1, PA2G4, PABPC1, PABPC4, PABPN1, PARN, PCBP1, PCBP2, PCBP3, PES1, PHF6, PKM, PNPT1, POLR2G, PPIG, PPIL4, PPP1R8, PRPF4, PRPF6, PRPF8, PSIP1, PTBP1, PUF60, PUM1, PUM2, PUS1, QKI, RACK1, RAVER1, RBFOX2, RBM14, RBM15, RBM17, RBM22, RBM25, RBM27, RBM34, RBM39, RBM47, RBM5, RCC2, RECQL, RO60, RPL23A, RPLP0, RPS10, RPS19, RPS2, RPS3, RPS3A, RPS5, RRP9, RTF1, SAFB, SAFB2, SART3, SBDS, SDAD1, SERBP1, SF1, SF3A3, SF3B1, SF3B4, SFPQ, SLBP, SLTM, SMN1, SMNDC1, SND1, SNRNP200, SNRNP70, SRFBP1, SRP68, SRPK2, SRSF1, SRSF3, SRSF4, SRSF5, SRSF7, SRSF9, SSB, SSRP1, STAU1, STIP1, SUB1, SUCLG1, SUGP2, SUPT6H, SUPV3L1, SYNCRIP, TAF15, TARDBP, TFIP11, TIA1, TIAL1, TRA2A, TRIM56, TRIP6, TRNAU1AP, TUFM, U2AF1, U2AF2, UBE2L3, UCHL5, UPF1, UPF2, UTP18, UTP3, WDR3, WDR43, WRN, XPO5, XRCC5, XRCC6, XRN2, YBX3, YTHDC2, ZC3H8, ZNF622, ZNF800, ZRANB2

Column: 41586_2020_2077_MOESM4_ESM.xlsx-ChIP-seq-RBP
Genes (37): AGO1, AGO2, CCAR2, FIP1L1, FUS, GTF2F1, HNRNPH1, HNRNPK, HNRNPL, HNRNPLL, HNRNPUL1, NONO, PCBP1, PCBP2, POLR2G, PRPF4, PTBP1, RBFOX2, RBM14, RBM15, RBM22, RBM25, RBM34, RBM39, SAFB, SFPQ, SNRNP70, SRSF1, SRSF3, SRSF4, SRSF7, SRSF9, TAF15, TARDBP, U2AF1, U2AF2, XRCC5

Column: 41586_2020_2077_MOESM4_ESM.xlsx-RBNS-RBP
Genes (77): A1CF, BOLL, CELF1, CNOT4, CPEB1, DAZ3, DAZAP1, EIF4G2, ELAVL4, ESRP1, EWSR1, FUBP1, FUBP3, FUS, HNRNPA0, HNRNPA2B1, HNRNPC, HNRNPCL1, HNRNPD, HNRNPDL, HNRNPF, HNRNPH2, HNRNPK, HNRNPL, IGF2BP1, IGF2BP2, ILF2, KHDRBS2, KHDRBS3, KHSRP, MBNL1, NOVA1, NUP42, PABPN1L, PCBP1, PCBP2, PCBP4, PRR3, PTBP3, PUF60, PUM1, RALYL, RBFOX2, RBFOX3, RBM15B, RBM22, RBM23, RBM24, RBM25, RBM4, RBM41, RBM45, RBM47, RBM4B, RBM6, RBMS2, RBMS3, RC3H1, SF1, SFPQ, SNRPA, SRSF10, SRSF11, SRSF2, SRSF4, SRSF5, SRSF8, SRSF9, TAF15, TARDBP, TIA1, TRA2A, TRNAU1AP, UNK, ZCRB1, ZFP36, ZNF326

Column: 41586_2020_2077_MOESM11_ESM.xlsx-Sheet1-Unnamed_1; 41586_2020_2077_MOESM10_ESM.xlsx-GEO_submission-RBP
Caption: a paired size-matched input (Extended Data Fig. 1, Supplementary Data 4, 8–10, Supplementary Figs. **9**)  Supplementary Data 9 Summary information for questionable quality eCLIP experiments. Contains summary information for 50 eCLIP experiments with reproducible signal of questionable reliability, including antibodies (accession identifiers, catalog, and lot numbers) as well as general sequencing library information (number of input reads, PCR duplication rate, and number of significantly enriched peaks)
Genes (39): AATF, AKAP8, CCDC86, CENPI, CNOT7, DDX19B, DNAJC2, EIF2S1, EIF2S2, EIF3H, EIF4B, ETF1, EXOSC9, FKBP4, ILF2, NAA15, NCBP1, NELFE, NFX1, NONO, PKM, POLK, POLR2G, PRPF6, RBM27, RPL23A, RPLP0, RPS2, RPS24, RPS5, RRP9, RTF1, SAFB2, SRFBP1, SRP68, SRSF4, TNRC6A, UTP3, ZNF804A

Column: 41586_2020_2077_MOESM9_ESM.xlsx-RBP-ChIP-seq-Target
Caption: HepG2 cells and 33 RBPs in K562 cells, with 26 in both cell types; **Supplementary Data 7**  Supplementary Data 7 Summary information for ChIP-seq experiments. Contains summary information of ChIP-seq experiments, including number of usable reads and significantly enriched peaks, as well as experimental quality assessment metrics (PCR bottleneck coefficient, normalized and relative strand cross-correlation, and IDR reproducibility)
Genes (40): AGO1, AGO2, CCAR2, FIP1L1, FUS, GTF2F1, HNRNPH1, HNRNPK, HNRNPL, HNRNPLL, HNRNPUL1, NONO, PCBP1, PCBP2, POLR2G, PRPF4, PTBP1, RBFOX2, RBM14, RBM15, RBM17, RBM22, RBM25, RBM34, RBM39, SAFB, SAFB2, SFPQ, SNRNP70, SRSF1, SRSF3, SRSF4, SRSF7, SRSF9, SYNCRIP, TAF15, TARDBP, U2AF1, U2AF2, XRCC5

Column: 41586_2020_2077_MOESM7_ESM.xlsx-HepG2-Unnamed_0; 41586_2020_2077_MOESM7_ESM.xlsx-HepG2-Unnamed_1
Caption: RBPs in HepG2 cells (209 in both cell types, a total of 263 RBPs; **Supplementary Data 5**)  Supplementary Data 5 Summary information for RNA-seq experiments. Contains summary information for RBP knockdown/RNA-seq experiments, including number of differentially expressed genes and alternative splicing events
Genes (237): AARS1, AATF, ABCF1, ACO1, ADAR, AGGF1, AGO1, AKAP1, AKAP8, AKAP8L, APOBEC3C, ASCC1, ATP5F1C, AUH, BCCIP, BCLAF1, BOP1, BUD13, CALR, CCAR1, CCAR2, CDC40, CEBPZ, CELF1, CIRBP, CKAP4, CNOT7, CPSF6, CPSF7, CSTF2, CSTF2T, DAZAP1, DDX1, DDX19B, DDX21, DDX24, DDX27, DDX28, DDX3X, DDX47, DDX5, DDX52, DDX55, DDX59, DDX6, DHX30, DKC1, DNAJC2, DNAJC21, DROSHA, EEF2, EFTUD2, EIF2S1, EIF2S2, EIF3D, EIF3G, EIF3H, EIF4A3, EIF4B, EIF4G1, EIF4G2, ESF1, ETF1, EWSR1, EXOSC5, EXOSC9, FAM120A, FASTKD1, FASTKD2, FASTKD4, FIP1L1, FKBP4, FMR1, FTO, FUBP3, FUS, FXR1, G3BP1, G3BP2, GEMIN5, GPKOW, GRSF1, GRWD1, GTF2F1, HDGF, HLTF, HNRNPA0, HNRNPA1, HNRNPA2B1, HNRNPAB, HNRNPC, HNRNPD, HNRNPF, HNRNPK, HNRNPL, HNRNPLL, HNRNPM, HNRNPU, HNRNPUL1, HSPD1, IGF2BP1, IGF2BP2, IGF2BP3, ILF2, ILF3, KHDRBS1, KHSRP, KIF1C, KRR1, LARP4, LARP7, LIN28B, LSM11, MAGOH, MARK2, MATR3, METAP2, MSI2, MTPAP, NAA15, NCBP2, NELFE, NIP7, NKRF, NOL12, NOLC1, NONO, NPM1, NSUN2, NUFIP2, NUP35, NUSAP1, PA2G4, PABPC1, PABPC4, PARN, PCBP1, PCBP2, PES1, PHF6, PKM, PNPT1, PPIG, PPIL4, PRPF4, PRPF6, PRPF8, PSIP1, PTBP1, PUF60, PUM1, PUM2, PUS1, QKI, RACK1, RAVER1, RBFOX2, RBM14, RBM15, RBM17, RBM22, RBM25, RBM27, RBM34, RBM39, RBM47, RBM5, RCC2, RECQL, RO60, RPL23A, RPLP0, RPS10, RPS19, RPS2, RPS3A, RPS5, RRP9, RTF1, SAFB2, SART3, SBDS, SDAD1, SERBP1, SF1, SF3A3, SF3B1, SF3B4, SFPQ, SLBP, SLTM, SMN1, SMNDC1, SND1, SNRNP200, SNRNP70, SRFBP1, SRP68, SRSF1, SRSF3, SRSF4, SRSF5, SRSF7, SRSF9, SSB, SSRP1, STAU1, STIP1, SUB1, SUCLG1, SUGP2, SUPT6H, SUPV3L1, TAF15, TARDBP, TFIP11, TIA1, TIAL1, TRA2A, TRIM56, TUFM, U2AF1, U2AF2, UBE2L3, UCHL5, UPF1, UPF2, UTP18, UTP3, XPO5, XRCC5, XRCC6, XRN2, YBX3, ZC3H8, ZNF622, ZRANB2

Column: 41586_2020_2077_MOESM7_ESM.xlsx-K562-Unnamed_0; 41586_2020_2077_MOESM7_ESM.xlsx-K562-Unnamed_1
Genes (235): AARS1, AATF, ABCF1, ADAR, AGGF1, AGO1, AKAP1, AKAP8, AKAP8L, APOBEC3C, AQR, ASCC1, ATP5F1C, AUH, BCCIP, BCLAF1, BOP1, BUD13, CCAR1, CCAR2, CCDC124, CEBPZ, CELF1, CIRBP, CKAP4, CNOT7, CPEB4, CPSF6, CPSF7, CSTF2, CSTF2T, DAZAP1, DDX1, DDX19B, DDX21, DDX24, DDX27, DDX28, DDX3X, DDX47, DDX51, DDX52, DDX55, DDX6, DHX30, DKC1, DNAJC2, DNAJC21, DROSHA, EEF2, EFTUD2, EIF2S1, EIF2S2, EIF3A, EIF3D, EIF3G, EIF3H, EIF4A3, EIF4B, EIF4G1, EIF4G2, ESF1, EWSR1, EXOSC5, EXOSC9, FAM120A, FASTKD2, FASTKD4, FIP1L1, FKBP4, FMR1, FTO, FUBP3, FUS, FXR1, FXR2, G3BP1, G3BP2, GEMIN5, GLRX3, GPKOW, GRSF1, GRWD1, GTF2F1, HLTF, HNRNPA0, HNRNPA1, HNRNPA2B1, HNRNPAB, HNRNPC, HNRNPF, HNRNPH1, HNRNPK, HNRNPL, HNRNPM, HNRNPU, HNRNPUL1, HSPD1, IGF2BP1, IGF2BP2, IGF2BP3, ILF2, ILF3, KHDRBS1, KHSRP, KIF1C, KRR1, LARP4, LARP7, LIN28B, LSM11, MAGOH, MAK16, MATR3, MBNL1, METAP2, MSI2, MTPAP, NAA15, NCBP2, NELFE, NFX1, NOL12, NONO, NPM1, NSUN2, NUFIP2, NUSAP1, PA2G4, PABPC1, PABPC4, PABPN1, PARN, PCBP1, PCBP2, PCBP3, PES1, PHF6, PKM, PNPT1, POLR2G, PPIG, PPIL4, PPP1R8, PRPF6, PRPF8, PSIP1, PTBP1, PUF60, PUM1, PUM2, PUS1, QKI, RAVER1, RBFOX2, RBM15, RBM17, RBM22, RBM25, RBM34, RBM39, RCC2, RECQL, RO60, RPS10, RPS19, RPS3, RPS3A, RRP9, RTF1, SAFB, SAFB2, SART3, SBDS, SDAD1, SERBP1, SF1, SF3A3, SF3B1, SF3B4, SFPQ, SLBP, SLTM, SMN1, SMNDC1, SND1, SNRNP200, SRFBP1, SRP68, SRPK2, SRSF1, SRSF4, SRSF5, SRSF7, SRSF9, SSB, SSRP1, STAU1, STIP1, SUB1, SUCLG1, SUGP2, SUPT6H, SUPV3L1, SYNCRIP, TAF15, TARDBP, TFIP11, TIA1, TIAL1, TRA2A, TRIM56, TRIP6, TRNAU1AP, TUFM, U2AF1, U2AF2, UBE2L3, UCHL5, UPF1, UPF2, UTP18, UTP3, WDR3, WDR43, WRN, XPO5, XRCC5, XRCC6, XRN2, YBX3, YTHDC2, ZC3H8, ZNF800, ZRANB2

Column: 41586_2020_2077_MOESM14_ESM.xlsx-Sheet1-Unnamed_1
Caption: Supplementary Data 12 Overlap between eCLIP and ChIP-seq peaks. Contains statistics of overlap between eCLIP and ChIP-seq peaks
Genes (22): FUS, GTF2F1, HNRNPK, HNRNPL, HNRNPUL1, NONO, PCBP1, PCBP2, PRPF4, PTBP1, RBFOX2, RBM15, RBM22, SAFB, SFPQ, SRSF1, SRSF7, SRSF9, TAF15, TARDBP, U2AF1, U2AF2

Column: 41586_2020_2077_MOESM12_ESM.xlsx-QC_failed-Unnamed_1; 41586_2020_2077_MOESM10_ESM.xlsx-Failed_QC-RBP
Caption: duplicate IPs and a paired size-matched input (Extended Data Fig. 1, Supplementary Data 4, 8–**10**)  Supplementary Data 10 Summary information for eCLIP experiments failing quality assessment. Contains summary information for 76 eCLIP experiments which failed manual quality assessment, including antibodies (accession identifiers, catalog, and lot numbers) as well as general sequencing library information (number of input reads, PCR duplication rate, and number of significantly enriched peaks)
Genes (59): AARS1, ADAR, ASCC1, ATXN1, AUH, BCCIP, CALR, CASC3, CCDC86, CKAP4, CPSF6, DAZAP1, DDX19B, DDX20, DEAF1, DNAJC2, DNAJC21, EEF2, EIF3G, EIF4A3, FIP1L1, FUBP3, FXR1, HNRNPA0, HNRNPA2B1, HNRNPR, HSPD1, IGF2BP2, IGF2BP3, ILF2, KHDRBS1, KRR1, NUFIP2, NUSAP1, PA2G4, PCBP3, PHF6, PKM, PRPF6, PSIP1, PTBP1, PUM3, RACK1, RAVER1, RBM17, RBM34, RCC2, RPS2, SF3A3, SMN1, SNRNP200, SSRP1, SUB1, SUCLG1, SUPT6H, TRIP6, TRNAU1AP, XRCC5, ZFC3H1

Column: 41586_2020_2077_MOESM12_ESM.xlsx-IP_western_failed-Unnamed_1
Genes (74): AGO1, AGO2, AIMP1, AKAP8, ALYREF, ANXA2, BCLAF1, CCAR1, CCAR2, CEBPZ, CELF1, CENPI, CIRBP, CNOT7, CPSF7, DCP1B, DDX20, DDX27, DDX28, DDX3X, DDX5, DKC1, DNAJC21, EIF3A, EIF4G1, EIF4G2, EIF4G3, EWSR1, FMR1, FXR1, GNL3, HMGB1, HNRNPF, KHDRBS2, KIF1C, MAGOH, MARK2, MATR3, MBNL1, METAP2, NOL12, NUSAP1, NXF1, PES1, PUM1, PUM2, RACK1, RBM15, RBM27, RBM39, RBM4, RBM6, RBM8A, RPS10, RPS19, RPS3A, SAFB, SCAF4, SF1, SLBP, SRSF5, SRSF7, STAU1, STAU2, TFIP11, TIAL1, TOE1, TRIM56, TRIP6, UPF2, XRN1, YTHDC2, YWHAG, ZRANB2

Column: 41586_2020_2077_MOESM12_ESM.xlsx-Experiment_Abandoned-Unnamed_1
Genes (50): ACO1, AGO1, CALR, CDC40, CEBPZ, CIRBP, CSTF2, DDX21, DDX24, DDX27, DDX42, DDX59, DEAF1, DHX33, DNAJC17, EIF4A2, ESF1, FIP1L1, FMR1, G3BP2, GLRX3, GRSF1, HSPD1, KRR1, NIP7, NXF3, PABPC4, PARN, PNPT1, PUF60, PUM3, RBM17, RBM25, RECQL, RPS10, RTF1, SART3, SERBP1, SF3A3, SFPQ, SLBP, SNRNP200, SRPK2, TFIP11, UBAP2L, UPF2, XPO1, XRCC5, ZMYND8, ZNF622

Column: 41586_2020_2077_MOESM3_ESM.xlsx-Sheet_1-RBP_name
Caption: binding and function of the human RBP repertoire, we used five assays to produce **1**  Supplementary Data 1 Data summary and manual annotation of RBP functions. For each RBP profiled by at least one assay in this study, table includes experiments performed, RNA localization observed, presence of annotated RNA binding domains, and manual literature-based annotation of RBP function
Genes (356): A1CF, AARS1, AATF, ABCF1, ABT1, ACO1, ADAR, ADD1, AGGF1, AGO1, AGO2, AIMP1, AKAP1, AKAP8, AKAP8L, ALYREF, APOBEC3C, AQR, ASCC1, ATP5F1C, ATXN1, ATXN2, AUH, BCCIP, BCLAF1, BOLL, BOP1, BUD13, CALR, CASC3, CCAR1, CCAR2, CCDC124, CCDC86, CCNL1, CDC40, CEBPZ, CELF1, CIRBP, CKAP4, CMTR1, CNOT4, CNOT7, CORO1A, CPEB1, CPEB4, CPSF6, CPSF7, CSTF1, CSTF2, CSTF2T, DAZ3, DAZAP1, DDX1, DDX19B, DDX20, DDX21, DDX24, DDX27, DDX28, DDX3X, DDX3Y, DDX42, DDX47, DDX5, DDX51, DDX52, DDX55, DDX59, DDX6, DEAF1, DGCR8, DHX29, DHX30, DHX33, DKC1, DNAJC17, DNAJC2, DNAJC21, DROSHA, EEF2, EFTUD2, EIF2S1, EIF2S2, EIF3A, EIF3D, EIF3G, EIF3H, EIF4A2, EIF4A3, EIF4B, EIF4G1, EIF4G2, EIF4H, ELAVL4, ESF1, ESRP1, ETF1, EWSR1, EXOSC5, EXOSC9, FAM120A, FASTKD1, FASTKD2, FASTKD4, FIP1L1, FKBP4, FMR1, FTO, FUBP1, FUBP3, FUS, FXR1, FXR2, G3BP1, G3BP2, GEMIN5, GLRX3, GNL3, GOLGB1, GPKOW, GRSF1, GRWD1, GTF2F1, HDGF, HLTF, HMGB1, HNRNPA0, HNRNPA1, HNRNPA2B1, HNRNPAB, HNRNPC, HNRNPCL1, HNRNPD, HNRNPDL, HNRNPF, HNRNPH1, HNRNPH2, HNRNPK, HNRNPL, HNRNPLL, HNRNPM, HNRNPU, HNRNPUL1, HSPD1, IGF2BP1, IGF2BP2, IGF2BP3, ILF2, ILF3, KHDRBS1, KHDRBS2, KHDRBS3, KHSRP, KIF1C, KRR1, LARP1, LARP4, LARP7, LIN28B, LSM11, LSM4, MAGOH, MAK16, MARK2, MATR3, MBNL1, METAP2, MSI1, MSI2, MTPAP, NAA15, NCBP2, NELFE, NFX1, NIP7, NIPBL, NKRF, NOL12, NOLC1, NONO, NOVA1, NPM1, NSUN2, NUFIP2, NUP35, NUP42, NUSAP1, NXF1, PA2G4, PABPC1, PABPC3, PABPC4, PABPN1, PABPN1L, PARN, PCBP1, PCBP2, PCBP3, PCBP4, PES1, PHF6, PKM, PNN, PNPT1, POLK, POLR2G, PPIG, PPIL4, PPP1R8, PRPF4, PRPF6, PRPF8, PRR3, PRRC2C, PSIP1, PSPC1, PTBP1, PTBP3, PUF60, PUM1, PUM2, PUS1, QKI, RACK1, RALY, RAVER1, RBFOX2, RBFOX3, RBM14, RBM15, RBM15B, RBM17, RBM22, RBM23, RBM24, RBM25, RBM27, RBM34, RBM39, RBM4, RBM41, RBM45, RBM47, RBM4B, RBM5, RBM6, RBMS2, RBMS3, RBMX2, RC3H1, RCC2, RECQL, RECQL5, RO60, RPL23A, RPLP0, RPS10, RPS11, RPS19, RPS2, RPS24, RPS3, RPS3A, RPS5, RRP9, RTF1, SAFB, SAFB2, SART3, SBDS, SCAF4, SDAD1, SERBP1, SF1, SF3A3, SF3B1, SF3B4, SFPQ, SLBP, SLC4A1AP, SLTM, SMN1, SMNDC1, SND1, SNRNP200, SNRNP70, SNRPA, SRFBP1, SRP68, SRPK2, SRSF1, SRSF10, SRSF11, SRSF2, SRSF3, SRSF4, SRSF5, SRSF7, SRSF8, SRSF9, SSB, SSRP1, STAU1, STAU2, STIP1, SUB1, SUCLG1, SUGP2, SUPT6H, SUPV3L1, SYNCRIP, TAF15, TARDBP, TFIP11, TIA1, TIAL1, TNRC6A, TOE1, TRA2A, TRIM56, TRIP6, TRNAU1AP, TUFM, U2AF1, U2AF2, UBAP2L, UBE2L3, UCHL5, UNK, UPF1, UPF2, UTP18, UTP3, WDR3, WDR43, WRN, XPO1, XPO5, XRCC5, XRCC6, XRN1, XRN2, YBX3, YTHDC2, YWHAG, ZC3H11A, ZC3H8, ZCRB1, ZFC3H1, ZFP36, ZNF106, ZNF326, ZNF622, ZNF800, ZRANB2

Column: 41586_2020_2077_MOESM3_ESM.xlsx-Sheet_1-GeneID
Genes (352): A1CF, AARS1, ABCF1, ABT1, ACO1, ADAR, ADD1, AGGF1, AGO1, AGO2, AIMP1, AKAP1, AKAP8, AKAP8L, ALYREF, APOBEC3C, AQR, ASCC1, ATP5F1C, ATXN1, ATXN2, AUH, BCCIP, BCLAF1, BOLL, BOP1, BUD13, CALR, CASC3, CCAR1, CCAR2, CCDC124, CCDC86, CCNL1, CDC40, CEBPZ, CELF1, CIRBP, CKAP4, CMTR1, CNOT4, CNOT7, CORO1A, CPEB1, CPEB4, CPSF6, CPSF7, CSTF1, CSTF2, CSTF2T, DAZ3, DAZAP1, DDX1, DDX19B, DDX20, DDX21, DDX24, DDX27, DDX28, DDX3X, DDX3Y, DDX42, DDX47, DDX5, DDX51, DDX55, DDX59, DDX6, DEAF1, DGCR8, DHX29, DHX30, DHX33, DKC1, DNAJC17, DNAJC2, DNAJC21, DROSHA, EEF2, EFTUD2, EIF2S1, EIF2S2, EIF3A, EIF3D, EIF3G, EIF3H, EIF4A2, EIF4A3, EIF4B, EIF4G1, EIF4G2, EIF4H, ELAVL4, ESF1, ESRP1, ETF1, EWSR1, EXOSC5, EXOSC9, FAM120A, FASTKD1, FASTKD2, FASTKD4, FIP1L1, FKBP4, FMR1, FTO, FUBP1, FUBP3, FUS, FXR1, FXR2, G3BP1, G3BP2, GEMIN5, GLRX3, GNL3, GOLGB1, GPKOW, GRSF1, GRWD1, GTF2F1, HDGF, HLTF, HMGB1, HNRNPA0, HNRNPA1, HNRNPA2B1, HNRNPAB, HNRNPC, HNRNPCL1, HNRNPD, HNRNPDL, HNRNPF, HNRNPH1, HNRNPH2, HNRNPK, HNRNPL, HNRNPLL, HNRNPM, HNRNPU, HNRNPUL1, HSPD1, IGF2BP1, IGF2BP2, IGF2BP3, ILF2, ILF3, KHDRBS1, KHDRBS2, KHDRBS3, KHSRP, KIF1C, KRR1, LARP1, LARP4, LARP7, LIN28B, LSM11, LSM4, MAGOH, MAK16, MARK2, MATR3, MBNL1, METAP2, MSI1, MSI2, MTPAP, NAA15, NCBP2, NELFE, NFX1, NIP7, NIPBL, NKRF, NOLC1, NONO, NOVA1, NPM1, NSUN2, NUFIP2, NUP35, NUP42, NUSAP1, NXF1, PA2G4, PABPC1, PABPC3, PABPC4, PABPN1, PABPN1L, PARN, PCBP1, PCBP2, PCBP3, PCBP4, PES1, PHF6, PKM, PNN, PNPT1, POLK, POLR2G, PPIG, PPIL4, PPP1R8, PRPF4, PRPF6, PRPF8, PRR3, PRRC2C, PSIP1, PSPC1, PTBP1, PTBP3, PUF60, PUM1, PUM2, PUS1, QKI, RACK1, RALY, RAVER1, RBFOX2, RBFOX3, RBM14, RBM15, RBM15B, RBM17, RBM22, RBM23, RBM24, RBM25, RBM27, RBM34, RBM39, RBM4, RBM41, RBM45, RBM47, RBM4B, RBM5, RBM6, RBMS2, RBMS3, RBMX2, RC3H1, RCC2, RECQL, RECQL5, RO60, RPL23A, RPLP0, RPS10, RPS11, RPS19, RPS2, RPS24, RPS3, RPS3A, RPS5, RRP9, RTF1, SAFB, SAFB2, SART3, SBDS, SCAF4, SDAD1, SERBP1, SF1, SF3A3, SF3B1, SF3B4, SFPQ, SLBP, SLC4A1AP, SLTM, SMN1, SMNDC1, SND1, SNRNP200, SNRNP70, SNRPA, SRFBP1, SRP68, SRPK2, SRSF1, SRSF10, SRSF11, SRSF2, SRSF3, SRSF4, SRSF5, SRSF7, SRSF9, SSB, SSRP1, STAU1, STAU2, STIP1, SUB1, SUCLG1, SUGP2, SUPT6H, SUPV3L1, SYNCRIP, TAF15, TARDBP, TFIP11, TIA1, TIAL1, TNRC6A, TOE1, TRA2A, TRIM56, TRIP6, TRNAU1AP, TUFM, U2AF1, U2AF2, UBAP2L, UBE2L3, UCHL5, UNK, UPF1, UPF2, UTP18, UTP3, WDR3, WDR43, WRN, XPO1, XPO5, XRCC5, XRCC6, XRN1, XRN2, YBX3, YTHDC2, YWHAG, ZC3H11A, ZC3H8, ZCRB1, ZFC3H1, ZFP36, ZNF106, ZNF326, ZNF622, ZNF800, ZRANB2

Column: 41586_2020_2077_MOESM8_ESM.xlsx-TableS3_RBPs_exp_variables_moti-RBP
Caption: the RNA sequences and structural binding preferences of 78 RBPs in vitro12 (Supplementary Data **6**)  Supplementary Data 6 Summary information for RBNS experiments. Contains summary information for RNA Bind-N-Seq (RBNS) experiments, including reaction conditions (temperature and read length) as well as primary analysis results (enriched consensus motifs)
Genes (78): A1CF, BOLL, CELF1, CNOT4, CPEB1, DAZ3, DAZAP1, EIF4G2, ELAVL4, ESRP1, EWSR1, FUBP1, FUBP3, FUS, HNRNPA0, HNRNPA2B1, HNRNPC, HNRNPCL1, HNRNPD, HNRNPDL, HNRNPF, HNRNPH2, HNRNPK, HNRNPL, IGF2BP1, IGF2BP2, ILF2, KHDRBS2, KHDRBS3, KHSRP, MBNL1, MSI1, NOVA1, NUP42, PABPN1L, PCBP1, PCBP2, PCBP4, PRR3, PTBP3, PUF60, PUM1, RALYL, RBFOX2, RBFOX3, RBM15B, RBM22, RBM23, RBM24, RBM25, RBM4, RBM41, RBM45, RBM47, RBM4B, RBM6, RBMS2, RBMS3, RC3H1, SF1, SFPQ, SNRPA, SRSF10, SRSF11, SRSF2, SRSF4, SRSF5, SRSF8, SRSF9, TAF15, TARDBP, TIA1, TRA2A, TRNAU1AP, UNK, ZCRB1, ZFP36, ZNF326

Column: 41586_2020_2077_MOESM5_ESM.xlsx-Sheet1-Name
Caption: binding and function of the human RBP repertoire, we used five assays to produce 1,22**3**  Supplementary Data 3 RBP gene expression in ENCODE cell lines and tissues. Contains RNA expression (in transcripts per million reads) for all RBPs profiled in this study for K562 cells, HepG2 cells, and 40 human tissues profiled by the GTEx consortium
Genes (355): AARS1, AATF, ABCF1, ABT1, ACO1, ADAR, ADD1, AGGF1, AGO1, AGO2, AIMP1, AKAP1, AKAP8, AKAP8L, ALYREF, APOBEC3C, AQR, ASCC1, ATP5F1C, ATXN1, ATXN2, AUH, BCCIP, BCLAF1, BOLL, BOP1, BUD13, CALR, CASC3, CCAR1, CCAR2, CCDC124, CCDC86, CCNL1, CDC40, CEBPZ, CELF1, CIRBP, CKAP4, CMTR1, CNOT4, CNOT7, CORO1A, CPEB1, CPEB4, CPSF6, CPSF7, CSTF1, CSTF2, CSTF2T, DAZ3, DAZAP1, DDX1, DDX19B, DDX20, DDX21, DDX24, DDX27, DDX28, DDX3X, DDX3Y, DDX42, DDX47, DDX5, DDX51, DDX52, DDX55, DDX59, DDX6, DEAF1, DGCR8, DHX29, DHX30, DHX33, DKC1, DNAJC17, DNAJC2, DNAJC21, DROSHA, EEF2, EFTUD2, EIF2S1, EIF2S2, EIF3A, EIF3D, EIF3G, EIF3H, EIF4A2, EIF4A3, EIF4B, EIF4G1, EIF4G2, EIF4H, ELAVL4, ESF1, ESRP1, ETF1, EWSR1, EXOSC5, EXOSC9, FAM120A, FASTKD1, FASTKD2, FASTKD4, FIP1L1, FKBP4, FMR1, FTO, FUBP1, FUBP3, FUS, FXR1, FXR2, G3BP1, G3BP2, GEMIN5, GLRX3, GNL3, GOLGB1, GPKOW, GRSF1, GRWD1, GTF2F1, HDGF, HLTF, HMGB1, HNRNPA0, HNRNPA1, HNRNPA2B1, HNRNPAB, HNRNPC, HNRNPCL1, HNRNPD, HNRNPDL, HNRNPF, HNRNPH1, HNRNPH2, HNRNPK, HNRNPL, HNRNPLL, HNRNPM, HNRNPU, HNRNPUL1, HSPD1, IGF2BP1, IGF2BP2, IGF2BP3, ILF2, ILF3, KHDRBS1, KHDRBS2, KHDRBS3, KHSRP, KIF1C, KRR1, LARP1, LARP4, LARP7, LIN28B, LSM11, LSM4, MAGOH, MAK16, MARK2, MATR3, MBNL1, METAP2, MSI1, MSI2, MTPAP, NAA15, NCBP2, NELFE, NFX1, NIP7, NIPBL, NKRF, NOL12, NOLC1, NONO, NOVA1, NPM1, NSUN2, NUFIP2, NUP35, NUP42, NUSAP1, NXF1, PA2G4, PABPC1, PABPC3, PABPC4, PABPN1, PABPN1L, PARN, PCBP1, PCBP2, PCBP3, PCBP4, PES1, PHF6, PKM, PNN, PNPT1, POLK, POLR2G, PPIG, PPIL4, PPP1R8, PRPF4, PRPF6, PRPF8, PRR3, PRRC2C, PSIP1, PSPC1, PTBP1, PTBP3, PUF60, PUM1, PUM2, PUS1, QKI, RACK1, RALY, RAVER1, RBFOX2, RBFOX3, RBM14, RBM15, RBM15B, RBM17, RBM22, RBM23, RBM24, RBM25, RBM27, RBM34, RBM39, RBM4, RBM41, RBM45, RBM47, RBM4B, RBM5, RBM6, RBMS2, RBMS3, RBMX2, RC3H1, RCC2, RECQL, RECQL5, RO60, RPL23A, RPLP0, RPS10, RPS11, RPS19, RPS2, RPS24, RPS3, RPS3A, RPS5, RRP9, RTF1, SAFB, SAFB2, SART3, SBDS, SCAF4, SDAD1, SERBP1, SF1, SF3A3, SF3B1, SF3B4, SFPQ, SLBP, SLC4A1AP, SLTM, SMN1, SMNDC1, SND1, SNRNP200, SNRNP70, SNRPA, SRFBP1, SRP68, SRPK2, SRSF1, SRSF10, SRSF11, SRSF2, SRSF3, SRSF4, SRSF5, SRSF7, SRSF8, SRSF9, SSB, SSRP1, STAU1, STAU2, STIP1, SUB1, SUCLG1, SUGP2, SUPT6H, SUPV3L1, SYNCRIP, TAF15, TARDBP, TFIP11, TIA1, TIAL1, TNRC6A, TOE1, TRA2A, TRIM56, TRIP6, TRNAU1AP, TUFM, U2AF1, U2AF2, UBAP2L, UBE2L3, UCHL5, UNK, UPF1, UPF2, UTP18, UTP3, WDR3, WDR43, WRN, XPO1, XPO5, XRCC5, XRCC6, XRN1, XRN2, YBX3, YTHDC2, YWHAG, ZC3H11A, ZC3H8, ZCRB1, ZFC3H1, ZFP36, ZNF106, ZNF326, ZNF622, ZNF800, ZRANB2
